Gene lists read by software from the paper's tables and supplementary files (Rummagene). Names were converted to human gene symbols, whatever the organism studied; row order is not kept.

Genes (8): ITGA5, GAPDH, AFAP1L2, EPCAM, VAV2, AFAP1, ITGB3, AFAP1L1
Column: 12967_2023_3871_MOESM1_ESM.docx-0-Genes
Caption: in triplicates. The primer sequences used in this study were listed in Additional file **1**  Additional file 1: Table S1. The sequences of PCR primers used in this study. Table S2. The primary antibodies used in this study. Table S3. The association between AFAP1 expression and clinicopathological characteristics of GC patients. Table S4. The association between AFAP1L1 expression and clinicopathological characteristics of GC patients. Table S5. The association between AFAP1L2 expression and clinicopathological characteristics of GC patients. Table S6. Univariate and multivariate analysis of risk factors associated with overall survival of GC patients

Paper: PMC9835296
